Gene lists read by software from the paper's tables and supplementary files (Rummagene). Names were converted to human gene symbols, whatever the organism studied; row order is not kept.

Genes (10): C3, PLAC8, C2, C9, SUPT20H, C4A, C12orf57, C6, C5, C7
Column: polymers-14-01292.nxml--Condition
Caption: the one comprising the 2k full factorial DoE, see Figure 3 are presented in **Table 2**  Average UTS values for each condition within the DoEC1C2C3C4C5C6C7C8C9C10C11C12C13C14C15C16C17

Paper: PMC9002508
